Gene lists read by software from the paper's tables and supplementary files (Rummagene). Names were converted to human gene symbols, whatever the organism studied; row order is not kept.

Genes (2012): AMD1, GNG4, RPL36, MAP2K6, DERA, COX6B1, NDUFA8, GLUD1, FUCA1, GSTP1, ATP6V1B1, RXRA, AP3M1, PLTP, MRPS18A, TP73, PRKCD, LSS, DDIT4, ADRB2, ADORA1, SAT2, PERP, MRPS6, DHRS3, STAT5B, PSMD11, NR4A1, SERPINE1, TCF7, ALG3, AP3D1, PIGK, SMPD2, ITGB1, NDUFA12, CLN5, HMOX1, RENBP, ACLY, PDGFRA, GALNS, TG, MAOB, KL, LAMTOR3, GFUS, CNDP2, SLC27A2, PLCB2, PIP4K2B, UQCRB, BCL2L1, PLA2G6, ADRA1D, RPS25, CD68, STRADA, HYAL1, ACOT7, IPMK, PYCR1, FZD4, XYLT1, RPS23, PDE7B, GALK1, PDE3A, POLR3K, GNAI3, TRIT1, DGKA, CCND3, FCSK, CLCA2, PHKB, B3GAT3, RRAS, VDAC1, CCNA1, PSMC5, ALDOA, PRPS2, DPAGT1, MRPL24, EHMT1, ATP6V1H, MGAT4A, MAP3K1, PPP1R3B, RASGRP2, MMP9, NCOR1, H6PD, IKBKG, RPL13A, MBOAT7, RAB8A, RALB, PTGS2, RGL1, F2R, GOT2, ALDH7A1, PAFAH1B3, THBS2, MARS2, NDUFS8, PDHA1, ST6GALNAC4, FDPS, PLA2G4A, FPGT, FAU, STIM1, DPP4, GTF2H1, TRPC1, POLR1F, CAMKK2, CDIPT, ARSA, PHLPP1, GALNT1, GSR, SORBS1, ADPGK, MAPK7, NR1H3, CA5B, BDNF, ALDOC, CSF1, ATP6V0A4, CDK7, HDAC2, ALPI, BPNT2, MMP2, ADH5, POMP, NUDT7, OXSM, IPPK, TNNC2, SLC25A4, CASP8, COL17A1, PPA1, RIMS2, ATF2, CTSO, STK11, NRG1, ADGRB1, GPX7, POLD2, IFNAR1, TRPV6, SUMF1, MRPL27, NDUFS3, NME1-NME2, FLNC, SHC3, ITPA, HSD17B10, UQCRH, HDAC1, CTSS, PGS1, PKN3, ARNT, ALDH3A2, ITGA5, PEX19, B4GALT2, HADHB, MAP2K4, ORAI1, PPAT, CACNA2D4, FGF19, LDLR, RPL28, MRPL14, NGF, ATP6V1F, PLD3, INPP5K, HMGCR, GAPDH, SRD5A1, ADIPOR2, ALOX5, ADRB1, ATP2B4, CALML3, MAP2K2, RAB3A, ENTPD8, PHLPP2, PSMB7, VEGFA, CD63, PTPRF, ILK, EOGT, PNPLA3, MRPL2, PCCB, RASGRP3, ATF4, STX3, GALNT13, PIGW, GNPTAB, LTC4S, RAB27B, SUCLG1, MOCS2, MAPK3, COL2A1, CTNS, MTR, PEMT, TYMP, NAGLU, CA8, SLC8A1, IDI2, GALM, ACSS3, COX5B, QRSL1, PDXP, RGL2, MGAT1, CHPT1, SUV39H2, B3GNT5, RASA2, DPM3, ITGA3, TST, PSMB3, GCLM, GUCY1A2, AP1S2, MRI1, EPHX1, IGF1R, STX10, DHODH, RHOA, CDKN1A, MED12, ABCD1, MKNK2, AP3S2, RASSF1, GNPTG, RPS21, ANGPT1, AP1B1, TIAM1, PPP2R3A, GPAM, IDUA, GCDH, NRAS, HYI, POLR2B, FOXO3, ALG8, RPS10, MME, MYLK, TALDO1, EEF2, MAPK13, RPS15, RPS27A, PSMD6, RPS6KA3, TACR1, ARRB2, PPOX, ATP5MG, NME7, PIGX, FDFT1, HACD2, LAPTM4B, DGKI, GNA11, POLA1, THRA, SLC19A1, GGCT, GTF2H4, IDH1, MAN1B1, TAF15, CHST15, PSMB8, HEXB, MRPS9, HBEGF, CACNB4, MGST2, FBP1, DBT, NDUFB10, ENPP1, RCE1, RPL18A, KCNJ10, MEF2C, GPI, CREB3L1, SIN3A, ADCY3, POLR3G, LPCAT1, SPR, ASS1, AFMID, ECI2, DOLPP1, NDUFS4, PEX11B, PCYT2, ALG12, APAF1, TAOK2, PRIM1, MRPL32, IFNAR2, EPRS1, RPL23, ME2, FZD1, SGPP2, MGAT4B, PKN1, RPS11, ANGPTL4, ETS2, MRPL33, CDS2, CAD, ATP6AP1, FN1, ACACB, PI4K2B, SRD5A3, COL6A1, TBP, UQCR11, ACTG1, PCCA, MIF, MAPK8IP3, PHGDH, HAAO, ACP5, SESN1, LAMA2, AASS, TAF10, ACSS1, GPAT2, ST6GAL1, NDUFA3, ACP6, MRPL11, CERS4, HTR7, BBC3, CA2, CERK, PPP1R3C, TYMS, MAP4K4, PIP5K1C, CACNB3, TRAF2, RRAGD, ALG14, ITGA2, KHK, GUCY1B1, ADORA2B, ACER3, G6PD, EIF4E2, PPT1, BTC, BNIP1, TNC, FOXO4, SGPL1, PRKAB2, HIBCH, RPS27L, PLPP2, FUCA2, MRPL16, SESN2, POLR2E, NT5E, KDSR, PRUNE1, COMT, PRKAR1B, CHST10, DUOX2, MAPK12, NDUFB5, KITLG, SLC1A5, GLA, LAPTM5, PDGFRB, CDK4, HSD11B2, INPP1, EGFR, B3GNT7, CCNE1, MAN1A2, GATB, NUDT2, RPL8, CTNNB1, DHFR, BPGM, PLPP3, POFUT1, LYPLA2, YWHAG, TECR, PIK3R3, SLC5A1, ITGA4, PGK1, STS, PDK1, CYP24A1, FADS1, SELENOI, MAT2A, LAMA3, ADCY9, CBLB, ABCB1, SOD2, RYR2, CMBL, ITGA11, NNMT, FGFR2, NDUFS1, NDUFS5, NDUFA1, GNS, EBP, PSMD7, ROCK1, EXTL3, COXFA4L2, SYNJ2, CPT2, IFNGR2, CACNA2D3, TTF1, ALDH1A1, BAX, MRPS5, ELOVL1, MVD, GXYLT1, THRB, HSP90B1, PLCB3, COL5A2, COL27A1, FUT2, ATP6V1E1, IGF2R, HSD17B1, HEXD, FUT3, MCCC1, COL11A1, PANK4, HRAS, NAPRT, B4GALT4, SLC16A10, STMN1, ACSM3, POLR2D, COL7A1, RFK, AGPAT4, MAT2B, PSMC3, B3GALNT1, ACADSB, ACTB, SDSL, RPS26, IL1B, CHST14, GLS, FAS, PSPH, MPI, AP1M2, SUCLA2, LPAR3, POLD1, MDM2, GSTA4, ITPKC, TLR2, ALPP, CACNA2D1, PPP3CC, PTGES, PAK6, CHSY1, COX4I1, GTF2A2, GUCY2C, CD36, PIGZ, CHEK1, PKM, CEL, CD82, GAB2, MRPS21, PIGM, AADAT, PEX10, UGCG, TNFRSF10B, CHSY3, MMP1, OSMR, GPD1L, RPL37, ELOVL4, PFKP, PDE1C, KCNK5, NAGK, RPTOR, HNMT, PEX26, ATP6V0E1, PTGES2, LCAT, MAP3K7, COL5A1, ATP5MC1, UAP1, TRAF6, CASP9, ALDH1A3, DHDDS, ABCG2, NSD3, GGA2, FZD8, GNPAT, MAP3K20, ALDH3A1, GNAI2, NUDT12, USE1, SGSH, ADSL, TIMP1, KCNN3, PEX3, HMGCS1, TAF11, SLC12A2, RPS6KA6, ECI1, GFPT2, NCOA2, DDOST, VAMP8, NCEH1, GADD45A, NTF4, PAFAH1B1, PXMP4, SGMS2, ESR1, GALE, MRPL36, PSMD13, CD38, MAPK8IP1, IL1R2, RFNG, MAP3K2, SNAP23, MRPL4, POMT1, FZD7, ADI1, PPP1CC, CAMK2D, RAPGEF1, PAFAH2, SGK1, ACSL5, MRPS11, TIGAR, PLA2G15, POLR3H, HSD17B3, RASA1, MLST8, ERCC2, GAMT, FH, STT3A, IKBKB, SHC1, MAPK10, ODC1, PGM2, RPL17, AFDN, B3GALT4, COL13A1, B4GALT1, PPCDC, PRDX5, PMM2, UROS, AGPS, GNAL, ADO, PYCR3, RPL35, PIK3C2B, PIGS, KCNE2, STAT1, AKT1S1, PON2, CYB5R1, NDUFV2, CACNA1C, GPLD1, COL9A2, DUSP4, IL4I1, UAP1L1, CH25H, DTYMK, TBK1, CSF2, PPM1D, MMACHC, MAPT, RALBP1, PPM1B, ABCC4, MLYCD, STRADB, SLC24A1, DAXX, LIAS, NT5C, AKR1C1, DHDH, CLTC, TGFB1, ATP2B1, MRPL10, ST3GAL6, WNT11, ICMT, ECH1, ACO1, PIK3C2A, RAC2, GPX1, MTHFD2, UROD, RAB10, PPARA, TAOK3, ACSL1, FYN, LPAR1, COL3A1, CAMK2G, BCAT1, PLA2G4C, RPS15A, ENOPH1, P2RX6, GGT1, FLAD1, CHKA, FLNB, CTSW, ACADS, MAP2K7, CYP1A1, MAPKAPK5, PDE6G, GALNT6, CASP3, FAH, RPS6KA2, DLAT, ADCY6, PIK3C3, ATP5PO, HSD17B8, CTSF, RPL22, P2RX7, KIT, PPP1R3F, POLE3, HSD11B1, ELOB, DGKG, GTSE1, MAP3K12, PPP3CA, PAK4, APIP, GTF2F1, ETS1, RPIA, TTF2, ATP6V0A2, PGM3, CYP7B1, GATM, LDHD, RASA3, PDSS1, RALA, GPAT4, NME3, IL1R1, KCNMA1, SLC4A2, PTGIS, EXT1, MRPL9, PNPO, SULT1E1, BDH2, PRKAR2A, MSMO1, RBX1, MECOM, GUCY1A1, UQCRQ, SULT2B1, ALDH4A1, PFKFB2, GSTO2, HGSNAT, KAT2A, LPCAT3, MBOAT1, SPTLC3, NAGA, PEX11G, STX8, PPP2CA, RAC1, PHKA2, COX10, KCNE3, MRPL22, COASY, TGFA, LAMB2, FGFR3, SLC5A6, TBC1D4, NDUFB2, CTSC, MAP3K5, CD14, CACNG4, PRKG2, PFAS, TAF1L, AP4M1, ENTPD1, IDH3A, TRIP10, GART, GLCE, PLA2G12A, HSP90AB1, KCNMB4, MGAT5, PIGF, COL6A3, RPE, ADPRM, SETDB1, P4HA3, MRPL35, PGAM1, PDE3B, COL18A1, FOLH1, XDH, CREB3L2, SIRT1, NDUFA13, CTPS2, MUC7, YWHAH, TKT, MOGS, CBL, SHMT1, PI4KB, AK4, MED4, GPAA1, BDH1, GALNT7, PFKFB3, HEXA, GAPDHS, MPV17, DOT1L, ITGB4, GANAB, ACSL4, COL9A3, GPX3, CLTCL1, COL1A2, WNT3A, IDI1, CYP27B1, FGF2, ADORA2A, IL6R, COL4A4, PRKAA2, INPP4A, CTSB, NTPCR, PRKAR2B, SRM, ARAF, JUN, ACADVL, KCNJ15, ROCK2, PIGB, ACSL3, HS2ST1, TCIRG1, TCF7L2, CHEK2, PNPLA2, POLE, AGPAT2, HDAC3, DGKQ, PIP4K2A, ALDH1L2, PTPN11, MYC, ALDH5A1, NIT2, SOD1, LIPE, GALNT3, FUT4, MAP2K3, CPS1, KYNU, KCNJ16, SEPHS2, SLC3A2, MAPK11, CDA, ST6GALNAC1, STX11, EHHADH, CA9, SAT1, CSF1R, PYGB, COQ3, PLA2G2A, DPYD, RASAL2, SLC1A1, MYB, ELK1, RIMKLA, RAF1, PPP3CB, GTF2F2, SLC27A1, UQCR10, LPAR4, LPGAT1, STK3, CST4, STX6, IL2RB, ADRA2C, MC1R, MMAB, FADS2, PRDX6, HSD17B2, AASDHPPT, HSPA1L, GTF2H3, NDUFA7, C2orf15, B4GALNT1, RAC3, PIGT, PRLR, TNF, PAPSS2, ESD, IL4R, PFKM, RPL34, PTPN1, SMPD3, PAK1, AKR1D1, PKN2, NAT1, CSAD, HYAL4, RPS6KA4, FGF11, ALDH18A1, EREG, MED14, VEGFC, GPD2, HPSE, LAMP2, CUL2, RASGRF2, HSD3B7, RSL24D1, RAB14, DUSP1, CRTC2, POLR3D, WNT3, SMPD1, SLC46A1, PRKAR1A, RAB11B, VEGFB, MTM1, RPS12, FAHD1, RRAGC, MRPS7, GLO1, STIM2, ST3GAL1, NPL, GUSB, ADK, FGFR4, RRAGA, CYB5R3, POLR2L, KDR, MRPS2, MRPL20, CFTR, HK1, POLE4, MRPL1, TAF5, CA3, CHRM3, CBLC, SORD, SRF, TYRP1, NDUFA10, CANT1, ADA, EGLN1, PPP3R1, GNG11, AGA, B4GALT7, WNT10B, CYP2S1, PSMD4, MCL1, GNAO1, GPT2, ETNK2, TBXAS1, AK2, EI24, IL2RG, HK2, ADRA1B, IMPA1, COL1A1, GAD1, RPL27, PHKG2, IDO1, RFT1, ACACA, EGLN2, COX8A, PNMT, HYAL3, SPHK2, RPL11, GNB4, AK1, ALPG, PDE4A, RPS4Y1, ALDH1B1, PPT2, B3GLCT, C8orf44-SGK3, MRPS12, MITF, NLK, ATP1A1, XYLT2, GCLC, FTL, PIK3CD, MOCS1, CDK6, RELA, NTF3, NCOA1, ENTPD4, C1GALT1C1, GNB2, ATP6V1C1, EIF4B, PPP1CA, RPS2, AKT3, CMPK1, CERS3, ATP5MC3, ZMPSTE24, ITGA6, PSMB4, HAGH, QPRT, SLC25A17, HSPA5, MCEE, RPL3L, ULK3, MEF2A, GNA13, AGPAT1, TSC2, TXNRD3, MAN2C1, FKBP4, GTF2IRD1, INPP4B, VASP, NFKB2, UPP1, MET, NDUFB6, CHPF2, RRAGB, CS, KYAT1, ITGA2B, HS6ST1, PSMB9, PSMF1, SFN, NSDHL, COXFA4, INPP5B, DGUOK, MYLK4, QDPR, ETHE1, LEPR, NT5C3A, NQO1, RAB3D, PLCG1, SLC27A6, B3GALT6, CMPK2, NOTCH3, PSAPL1, RPL9, NT5C2, SLC16A2, LPIN1, PSMD1, NDUFAB1, NUDT16, ENPP2, MAP4K2, SLC52A3, SETD1B, SLC5A5, MCAT, SCARB2, ELOVL6, TFRC, SEPHS1, TAF13, NDUFB7, RPL4, HADH, COQ2, PLCB4, GPX8, CACNA1S, RASGRF1, SUV39H1, ABAT, DUSP6, IL6, UGDH, STAT3, PLCD3, AOC2, DPM1, HSD17B4, RAPGEF5, PMM1, RPL10A, HYAL2, PGD, SDHB, IFNGR1, COL15A1, GNAS, SMOX, LAP3, CACNA1B, IMPDH2, LAMP3, CRK, ALOX12, WNT16, RETSAT, BET1L, PSMA7, CCNB3, IL7, WNT5A, NTSR1, CA12, DVL1, SYNJ1, NDUFC1, NSD1, GNG10, UMPS, PIP5K1A, COL21A1, TAF4B, RPL32, FGF5, UQCRFS1, METTL6, IMPA2, RRM2, PANK3, RPS13, NANS, GFPT1, ECSIT, AKR1B1, PON3, SPP1, SESN3, GNA15, TAF9, STEAP3, PSMD3, POLR1H, ME1, SLC17A5, GRIN2A, CAMK4, PTGER3, MAPK14, ACP3, GAA, BAD, MTHFR, POLG2, GGH, FZD6, PEX16, TP53I3, COL4A6, LFNG, PLOD1, PAX8, ATP1B3, ACSM5, FZD10, GCNT2, RPN1, NMNAT2, TAF6, GLUD2, LPCAT2, MTHFD2L, B3GNT3, PLCB1, PDE4B, VNN2, CCNE2, NADSYN1, CHST11, TM7SF2, RPL30, MRAS, PSAT1, MTFMT, ACE2, GGT7, VAMP3, ELAVL1, HTR2C, PSMD8, M6PR, IGFBP3, PPP1R12A, OGT, PPP2R2C, MRPS15, EIF4E, CNGA1, SCD5, PDSS2, AOX1, ARRB1, ATP6V0C, RPL6, ELOVL7, ATP1B1, LAMB3, CYP1B1, ATIC, LAMA4, PNPLA4, CKMT1A, ATP6V0E2, TAF1, CMAS, P2RX4, COX5A, RYR1, ZMAT3, HKDC1, ACHE, PSTK, MRPL21, RPS5, OXTR, GCNT1, CHST1, CLTA, AHCY, GRHPR, ACAT1, RPL27A, AK5, PHPT1, WNT9A, PEX5, LAMC2, APOA4, SLC25A5, TNXB, SREBF1, PHYH, TK1, STX4, INPP5D, PECR, WNT7A, GALNT10, ASGR1, GPX4, UBA52, CACNG8, SIAH1, MINPP1, GALNT12, PIK3CA, RPS6KA1, SETDB2, ABL1, ST6GALNAC6, PIGV, DMBT1, GOT1, PSAP, GHR, AKR1C3, LAMC1, YWHAB, OCRL, TBC1D1, PRKACA, ITGB7, NF1, ATP5F1D, RPL12, CCNH, DDB2, NDUFV3, ITGB8, FLOT2, GDA, MRPS18C, ACER2, ISYNA1, CYP2R1, MGAT5B, POLR2H, RHOQ, PTDSS2, ATP5F1A, RPS14, GBE1, LEF1, RPS6KB1, PLOD3, RPL35A, IRS1, PLPP1, KCNN4, TGFB2, RHEB, RASAL1, WNT4, CCNG1, PMVK, CCNB1, BCL2L11, CAMKK1, SCLY, SNAP29, PEX7, PPP2CB, ATP6V0D1, TPI1, UGT1A6, RDH16, PSMB1, OXCT1, ALAS1, ASPNAT, ACSS2, RAPGEF2, IMPDH1, PIK3AP1, BCAT2, LPAR2, LDHB, ACO2, DUSP5, GNPDA1, PGM1, CHST3, TH, AMACR, LPAR5, BEST2, BRCA1, ALG5, PNLIPRP3, CCNA2, CREB5, POLR2A, PPP2R5D, ULK2, AP1G1, WNT6, SETD1A, INPP5J, MED24, CAB39L, GLUL, FUT9, SQLE, IL7R, DEGS1, CPOX, CRAT, ITPKB, AMPD3, EIF4EBP1, DUSP3, HIBADH, TBPL1, RAB5A, MAN2B2, CTH, PRKCA, POLR1C, PIP4K2C, NDST1, RICTOR, JAK2, DPM2, ATP5F1E, NAGPA, PTK2B, GM2A, TAOK1, POFUT2, CPT1A, ABCA2, NOS1, C1GALT1, UQCRC2, SARDH, ST3GAL2, BLVRB, AP3M2, PPP2R5A, ATP6V0D2, B4GALT3, RPS6KB2, PSMB6, ALDH9A1, MYL9, PC, KCNJ2, ADCY7, RPL14, RRM1, PCYT1A, MECR, SCD, PTPRR, AACS, MVK, AKR1B10, TCN2, GGT6, CYP27A1, CYP2U1, POGLUT1, AMDHD1, GCNT3, STX1B, PDIA4, GCNT4, CDC42, IDS, RPS18, RPS9, PDE2A, TP53, DHFR2, SORT1, GXYLT2, ITGA10, THBS1, OGDHL, DVL2, FZD2, CDKN1B, TRMU, SOCS2, ATP5MF, MRPL13, SLC27A5, RPL3, COL6A2, VAV2, DHRS9, MED13L, NPR2, ST3GAL5, NDUFS2, EFNA1, RPL38, RXRB, PTGFR, BCL2, LPIN2, PAICS, RPS3, HS3ST3A1, MRPS16, TAF9B, HMOX2, ANGPT4, FZD5, MRPL19, PRKAG2, CTSA, STX18, GGA1, PDE4D, GCAT, SHISA5, ITGB6, LAMP1, RAPGEF4, GSTK1, RPL31, ENO2, TPCN2, ITPR2, CERS5, HPRT1, ORAI3, FECH, POLR2F, IDH3B, AMPD2, RBKS, COX7C, FTMT, AUH, RPL15, NME2, CANX, CREB1, MAPKAPK3, GRIN2D, FKBP5, TDO2, YWHAE, MRPL18, RPN2, ALG11, PTDSS1, CERS6, NAGS, CST3, ECHS1, SHMT2, SOCS1, ACAT2, GSTO1, STK4, MAOA, TRAK2, ABCA1, CHST2, DCXR, VDAC3, KYAT3, PRKG1, HOGA1, BTD, RASGRP1, GNAQ, ATP6V0A1, PIK3CB, DNASE2, LIPT1, ALG1, CYB5R2, RPLP0, RELB, PDE6D, NMNAT3, ALAD, COX6C, ARSG, EXT2, THBS3, MAPK8IP2, CA13, B4GALT5, NFS1, GBA1, DGKD, VDAC2, ENTPD3, CRKL, G6PC3, PMAIP1, CCND2, MFNG, GYS2, KAT2B, AP3B1, FAR1, ACOX3, COQ7, NFATC2, SMS, COL4A1, DNMT3A, ELOVL3, TUSC3, GNE, CYP39A1, COX6B2, MAP4K3, YKT6, PPARD, MTHFD1L, CDC37, FTH1, NPR1, PAK2, TAF7, GTF2H2C, SLC27A4, ATP5ME, A4GALT, AHCYL2, GMPPB, CCND1, PDHX, MRPL28, TPK1, PLCE1, DGAT1, MPST, RPS6, CDS1, MGST3, LYN, EZR, PI4KA, RASSF5, CYC1, AK3, MAN1A1, NME1, CSGALNACT1, GTF2H2, NDUFA11, THEM4, EXOC2, SLC4A5, EXTL2, DUSP8, TLR4, ELOVL5, LPCAT4, SCARB1, TCF7L1, GALNT14, WNT7B, GYS1, TNFRSF1A, CEPT1, CYBB, PDGFC, ST6GALNAC5, NGFR, DOLK, PLA2G7, AP1S3, PIKFYVE, ACAA2, PRKCE, POLR3B, HRH1, PIGG, PSMC4, MGLL, EPHA2, LHPP, ORAI2, ITGAV, PPP1CB, PFKFB4, HSPA1A, REV3L, PDGFA, SLC36A1, LAMB1, CSF3, RPE65, LAPTM4A, POLR3C, ANPEP, CAT, MRPL12, GNG12, BRAF, POLA2, EFNA5, MAP3K11, UCK2, AKT2, SP1, GGA3, PRKX, IDH3G, SLC12A7, NUDT5, MAP2K5, PRKACB, RAB5B, NANP, PAPSS1, DGAT2, RCAN2, SDR16C5, DNMT1, PPARG, TGFBR2, NEU3, CPT1C, CYP2J2, PTGS1, WNT5B, ABCC2, GLB1, AGPAT3, SNAP25, DCTPP1, SLCO1B3, MDH2, DHCR24, APRT, RPL37A, KSR1, ATP5F1C, CACNG7, HSPB1, SCP2, SERPINB5, CLTB, RPL13, POLR3E, PGAM2, MRPS10, NDUFB11, JAK3, PGLS, COL12A1, PRDX1, PEX6, RPL22L1, P4HA1, TRPM4, ACADM, PPIF, POLD3, GTF2I, ACSBG2, DUSP7, GMPS, LPAR6, CTSZ, STX2, PPP2R2A, PRCP, HMBS, GMDS, NNT, SLC19A2, B3GALT1, LAMA1, APOC3, POLD4, ATP2A2, GSS, METTL2B, CYP11A1, PSMD2, CAMK2B, PAK3, MRPL15, RAP1B, HMGCL, LPIN3, DCK, HDDC3, TXNRD1, COX7A2, KCNJ11, PLA2G4E, AP4B1, HS3ST1, TXNRD2, PXMP2, BID, PTK2, EPHX2, ABL2, B3GNT4, ECHDC1, AP1S1, TPP1, GALNT4, HAGHL, MED16, PTEN, CKM, TAB1, STAT5A, RGS2, PIGQ, PRKAG1, TAB2, MPV17L2, DBI, LYPLA1, IDH2, PRKAA1, STT3B, NDUFB4, GALNT2, NT5M, MCOLN1, B4GALT6, FGFR1, CCNB2, PDGFD, DECR2, SMPD4, COX11, UGP2, PLAAT3, SPHK1, ITGA9, SLC2A1, GNA12, GMPR, HS3ST3B1, AP1M1, DHCR7, PIGL, LDHC, RAP1A, VNN1, NOTCH1, PLOD2, CPT1B, CTSH, CERS2, EXOC7, ITGA1, PPA2, SOAT1, PGAP1, GADD45B, ATP5PD, ITGA7, MDH1, ASNS, OLR1, GSTM4, COQ5, GSTM2, ITPR1, FASN, NDUFV1, NDUFS7, P4HA2, CHST12, ENTPD2, PSMB10, ALDH3B2, ATM, RPSA2, RPLP2, TAF6L, FLNA, TAF7L, POLR1B, ATP5MC2, DGKH, GALNT5, CHPF, WNT2B, RPS20, POLR2G, TF, EDNRB, ST3GAL4, GANC, YWHAQ, FUT1, ATP5PB, UQCRC1, AKR1A1, KMT5B, PNPLA6, UST, ATP6V1E2, LAMA5, LTA4H, RPL19, PPP2R5B, SLC2A4, MAP3K8, RPL5, JAK1, CTU2, PTAFR, NADK, ATP6V0B, PDGFB, DUSP10, NME4, MAPK1, MAN2A1, INPP5A, AQP1, ULK1, GGT5, MRPL3, MAP2K1, POLR1E, ATP5F1B, MGAT3, ST3GAL3, PFKL, PLCG2, NTRK2, PLD2, TXNDC12, CYP26B1, INSR, PRXL2B, PLCD1, TAF8, IL1A, BCKDHB, CBR3, NPC1, RPS8, ALG2, MAP3K4, NDUFA6, FZD9, NDUFS6, ACOX2, ALOX15B, NDUFA2, RPL7, PAOX, GSTM3, MAPKAPK2, DVL3, RPL29, NCK2, HACD1, GNB5, NSD2, COL5A3, PDE5A, DUSP2, GGCX, UPRT, DUOXA2, MRPL34, TKFC, FGF13, TBXA2R, RIN1, DDO, RPS24, INPPL1, LIPG, NDUFB9, RDH10, FOXO1, EDN1, COX7B2, MCCC2, PLA2G4B, DUSP9, PPP2R1A
Column: 41598_2017_19010_MOESM13_ESM.xlsx-GENES-ENERGY_METABOLISM; 41598_2017_19010_MOESM12_ESM.xlsx-GENES-ENERGY_METABOLISM
Caption: was applied to all 3717 DEGs found in our analyses of q-values (Supplementary Table **6D**)  Supplementary table 6D

Genes (1281): RAET1G, CCR10, IFNGR1, RASGRP2, CCL26, ACSL5, RPS26, SH3GL1, CBLC, COLEC11, LAMC2, ROCK1, CANX, IMPA2, OCLN, ULK1, MTM1, PLA2G4E, PLA2G6, HLA-E, POP5, TBKBP1, ADRB2, IL6ST, INHBE, CAPN1, CSNK2A1, MRPL20, HRAS, NCOA1, TNFRSF21, FOXO3, RAC3, B2M, ITGA2B, NLRP1, RPL13, CADM1, ADCY7, ATG10, NFKBIB, CREB1, LDLRAP1, BRCA1, EHD1, RPS6, POLR2F, NFYC, AFP, CARD6, PLPP1, CRKL, WASF3, RPL10A, GNB5, GNB4, PPP3CA, UTP18, RPL37, MAP3K7, FGFR2, GTPBP4, LYN, AP2M1, ERBIN, FZD6, TCF7, RIPK1, JAK1, IL21R, POLR3K, ATP6V1C1, VPS36, NEGR1, VCL, JAM3, SOCS6, CHMP2A, BID, CTSB, PARD6A, TH, EDA, APC2, ITPKB, ATG7, CTNNA1, ACTB, UBE2G2, JUN, TLR2, GNG12, CBL, DHX58, UBE2A, COL4A6, RPS27L, NRAS, MAP3K8, GAB2, GHR, DNM2, MAP3K1, TNFRSF1B, SPCS2, RPS2, SPP1, TLR5, CD36, PLAUR, TGFB2, PDGFRA, STK3, TREX1, AGRN, PPP3CC, USP8, PARP1, FOLR1, CDS2, UBE3B, ARPC2, HLA-G, TBL3, MYD88, COL3A1, SIN3A, TUBA1B, CASP10, DNM3, FBXO2, ERC1, ANAPC5, RPS15A, AKT2, SHC3, PRKAG2, SNAI2, VEGFC, SPRY2, TP73, TNFSF9, RFXANK, ANAPC2, MITF, MRPL2, AMOT, NCOR1, TXK, LLGL1, CXCL10, TNFRSF19, ATP6V1E2, CFI, RXRA, DYNC1LI1, CDC16, SOCS2, RASGRP1, LAMA3, PIAS3, MRPL16, EEA1, UBE2G1, F12, DFFB, RPSA2, MRPS7, SKP1, PPP1CB, CDIPT, MRC2, TRAF1, ARFGAP2, COL4A4, RAB7A, RPL37A, PDGFA, TEAD1, ACVR1, ELOB, SDC4, HERC4, GNL3L, CD86, TAB3, SMAD1, DGKD, SPHK2, RAN, IRF1, HDAC1, RPL23, MRPL36, IL4R, RAET1E, GNAQ, CXCL1, ARPC1A, JAK3, RPS10, CTNNB1, SMAD6, GNAI2, AFDN, ANPEP, MYLK4, RPS23, MRPS11, RCL1, PPP1CA, RCAN2, LAMA4, BRAF, RPS3, CD274, INPP5D, WNT3, ACVR2B, DAPP1, C2, TNF, VPS25, ITPKC, GNL2, FZD7, PIK3CB, PRPF19, CDC34, EDN1, UBE2D4, SEC61B, MAPK3, CDC20, MPZL1, PTK2, ITGB6, MRPL22, CAPN2, CDC26, EGFR, DNM1, NFYA, MGRN1, DLG1, LCK, UBE2M, SLC2A1, TIAM1, MRPL13, FZD8, VCAN, LAMB1, RNF125, PIK3R3, MEFV, SOCS1, TANK, PLA2G4C, COL27A1, NOP10, IL1R1, PLCE1, BIRC3, INPPL1, NEDD4, ADCY6, ACTN4, COL1A2, ATP6V0E2, AP2A2, ACP5, CD1D, TNFRSF12A, VPS4B, RPL36, AGAP2, BPNT2, ITGB8, PRKCE, CD22, TYK2, STAT6, MYC, CCL27, CLDN1, COL1A1, F8, TLN2, ITGA9, CDC42, MRPL10, BECN1, BMP8B, IL6, ACSL4, RPL38, SCARB1, PPP2R2C, NOTCH1, CXCL16, ITGB4, IKBKB, MRPS16, COL6A1, PPP2CA, MRPS18C, PPARG, CD9, ANAPC13, PI4KB, PLPP2, TUBB, MRPS15, WNT10B, SIRPA, SRP9, COL2A1, EDAR, ROCK2, PDGFC, IL2RG, SMAD7, WNT6, UBE2L6, UBE2R2, WNT4, AMPH, HGS, NHP2, CLDN4, TNFRSF10D, POLR2L, ACTG1, IRF5, GADD45B, HLA-DPB1, CALR, WNT5A, NXT2, HMMR, LEF1, MRPS10, IL1R2, KAT2A, FZD1, SH3GLB1, PATJ, TUBB3, RPL27, TNFRSF6B, TNFSF15, CXCR2, DYNC2H1, BIRC5, IRAK3, CLDN3, PLCG2, HLA-DPA1, SDC2, KEAP1, CAV2, CLCF1, MRPS2, COL6A2, SLC2A4, CLDN23, TNFRSF25, CXCL3, NRXN2, GUCY1A1, RPL18A, ARAP2, XPO1, GLI2, TEAD4, MRPL34, PIM1, PML, CCL20, ATG4C, PARD3, DLG4, RPL15, SRP72, CDH2, LAMA1, CTSS, IFNAR1, FZD10, RHOA, CXCL12, ITGB2, TAF9, COL5A1, ATP6V1E1, STAT5B, MRPS6, JAM2, CASP6, WNT11, RAB31, MAP2K6, PLA2G4B, FBXW7, HSPA1L, PGAM5, CXCL2, CDH1, FOSB, TCIRG1, FGFR3, NRCAM, RPS4Y1, PARD6G, MMP2, STAM, PDCD6IP, RPS5, CD33, ACSBG2, KLHL13, SEC61A1, ACAP3, COL6A3, MRPL14, PAK3, MARCKSL1, COL5A2, UBE4B, CHMP7, MOB1B, ATG4B, ARHGEF12, CSF1R, PTPRF, RIGI, PVR, MICA, CLDN9, GSN, MAP2K7, CYBA, RABEP1, CDH15, PRLR, CUL2, BIRC2, VPS28, SNU13, PRKAB2, NCAM2, CNTF, IRAK4, PSD4, DGKH, RPS25, ATP6V0B, LIMK2, UBE2E3, REXO1, RPL5, ITGA11, INPP5K, PLAT, THY1, IRS1, MYO10, CXCL11, MED16, RPL22, PDIA3, NEO1, BCL10, PRKAR1B, IFIH1, TUBA3C, SMAP2, REXO2, ACVR1B, CD14, PPP3R1, RSL24D1, PIK3C2A, ACAP1, SH3GL3, BMPR1B, CBLB, RPL30, MAP2K4, FZD4, ANAPC4, IL1A, PTGS1, CASP8, BCL3, SERPING1, ATG5, RELA, INPP4A, PIK3AP1, LSG1, IL23A, MRPL3, MRPL9, TNFRSF1A, HSPA1A, IL2RB, UBE2D2, BCL2L1, ATG12, ULK3, RPL27A, NTNG2, VAMP3, PDGFB, ATP6V0D1, ALCAM, STAT4, CAMKK2, THBD, F2R, RPS24, TBXA2R, CORO1A, WWP2, TRAF6, MRPL33, CUL7, NXT1, UTP15, NFATC2, IL20, PAK1, RAC2, CLDN16, CLEC7A, RPL28, TNFRSF11B, STAT5A, DDB2, ITGB1, SH3GLB2, SIGLEC1, CAV1, TNC, SRP14, P2RY1, LAMB3, TNXB, WDR36, AIM2, EPN3, UBE2J2, RPS11, L1CAM, EHD4, PROS1, ENDOG, CD44, UBA6, UBE2N, VEGFB, MRPS12, NCF2, SMAD2, TLR4, CDC23, NOP56, SELPLG, IRF3, ITGB7, RAC1, TUBA1C, FZR1, RPL35, IL17RA, IFITM1, NFYB, IL15, ATM, TFRC, WNT16, RPS13, STAM2, CNTNAP1, CREB5, WWC1, RASSF1, SDC1, DLG2, ITGA2, IKBKE, NOD1, TFPI, NEDD4L, PRKG1, RPL6, ATG4D, CFD, INHBB, GRK2, C2orf15, RIOK1, MID1, RAB11FIP1, THBS2, CSF1, KITLG, TCOF1, RPP25L, NGF, CX3CL1, ITGA6, MAPK11, MYL2, RPS9, CUL4A, PRKG2, ORAI1, CCND2, TAB1, ATP6AP1, ADAR, PRKX, SH3KBP1, SHC1, ATP6V0D2, IL7R, ITPR1, C1S, APAF1, TRAF2, HDAC2, ATP1B1, ATP6V0E1, SNF8, CFB, PRKCQ, PDCD1LG2, ULBP2, INHBA, TAP1, CARD11, RPL3L, CD59, RPLP0, TUBB4B, ULBP3, MRPS5, UBE2Z, PLA2G4A, NLRX1, DGKG, CUL4B, RPL11, POP1, CREB3L1, SMURF1, NGFR, PIP4K2A, PAK6, CDK4, ARPC5, M6PR, RRP7A, SRP19, UBE2C, RAB11FIP3, PIK3C3, CASP3, SDC3, WNT3A, WASF2, CPT1B, F11R, EPS15, PLCD1, POLR3E, RPL8, PIAS2, MASP1, CHMP4B, MRPL1, PRKACA, ATG3, MRPL28, PAK2, PRKAR2A, EZR, PRKAR1A, CAMK4, DNAJC6, RPL31, CASP1, WNT7A, SPCS3, GABARAP, PPP1CC, INPP1, MYLK, TNFRSF8, SRP68, RPL4, CADM3, CFH, CPT1A, WDR75, TUBA1A, VPS37B, RPL14, PRKCA, XIAP, ADCY3, HLA-DMA, RAB5B, LHB, RPL34, SKP2, SEC61G, LATS2, ATP6V0A1, NFKB2, STUB1, LRRC4B, PIK3CD, SIPA1, ATF2, BCL2, TRIM37, RAPGEF3, ATP6V1H, GRK3, HLA-B, INPP5A, PXN, TRIP6, UBE2O, TNFRSF18, CXCL14, TNFRSF11A, UTP6, RPL29, GABARAPL1, NOP58, FOSL1, CUL1, BMPR2, SOX2, EHD3, MRPL21, PIP4K2B, CD7, THBS1, RXRB, TREM2, VAV2, LTB, ATP6V1B1, IL12RB2, CR2, RAPGEF4, HLA-C, SPN, ITGA10, PIP5K1C, PIN1, INPP5J, SPRY4, CHMP4C, STX12, PLA2R1, NOTCH3, ARPC3, LAMP2, CDS1, NCK2, MRPL12, CDC27, CD8A, AXIN2, PLAU, IL18R1, DDB1, VEGFA, MLKL, LILRB4, CD74, MAPK13, YWHAG, CASP9, MAGI2, MED12, C3AR1, CFL1, IL13RA2, LAMP1, RPL3, ATP6V1F, IL13RA1, HSP90AB1, AP2S1, PTPN11, GNAS, DAB2, CSNK2A2, SNAP23, RPL13A, MET, GNG10, WTIP, RASSF6, ATP1B3, HSP90B1, ICAM3, LIFR, TNFAIP3, ARRB1, PLD2, ITGA1, IRAK2, MOB1A, POLR2E, MRPS21, MRPL18, IMPA1, KLRC1, ATP6V0A4, YWHAH, RPL35A, ACSL3, RAB11FIP5, IFNAR2, RHOBTB2, UBE2W, RPS14, NCF1, SOCS7, C5, ATG13, RPP40, RPS18, RPL17, IRAK1, SFTPD, DKC1, AKT3, RPL7, PRKAA1, SOCS5, CLTB, RPL19, TUBB6, UBA52, LDLR, ULK2, IQSEC2, HERC3, SIAH1, ITGA7, MRPL11, HLA-DOB, TICAM1, RPP30, SUGT1, MRPL19, GNG11, CSNK1D, IRF7, INPP5B, DGKQ, PPP3CB, SAE1, ASAP2, NKD1, GAR1, HSPA4, ANAPC11, UBA7, TRADD, IL1B, POLR3H, RPP25, PRKAA2, CHMP3, DGKA, WNT9A, CD38, FLT3LG, CD81, FZD2, FGFR4, THRA, OLR1, CXCL9, YWHAQ, ERCC8, RPL32, ITGA4, CCL2, PTEN, MRPS18A, PRKCD, IFNGR2, PFKP, AIFM1, C1R, KAT2B, CD276, MAP2K1, COL11A1, PLCD3, MSN, LAMA2, INHBC, COL5A3, MYL9, PPP2R1A, NLGN2, GNAI3, RELB, RBX1, SLC16A2, IMP3, TNFSF11, IL12A, JUNB, RPL9, FGR, UTP14C, HLA-DRA, TP53BP2, CCND1, RAB22A, POLR3C, DNM1L, SEC11A, BAX, RASGRP3, TNFSF14, RAB11FIP2, TUBA4A, PIAS4, CD47, CASP7, MAPK14, RAP1B, CFLAR, KLHL9, ITGA3, FZD5, COL4A1, NFKBIE, VPS37C, ICAM2, VTA1, MDM2, PPP1R12A, MED13L, IL1RAP, ADRB1, RASSF5, CCN2, CCL22, EHD2, UBA2, ARPC1B, CCL5, PI4K2B, TSG101, FAS, ITPR2, UBE2L3, NECTIN2, CDH4, STIM1, JAK2, WNT5B, CYLD, PLCB3, RILP, PDGFRB, SPRY1, CALML3, WDR3, TKFC, PLCG1, MAPK12, RPS27A, IKBKG, TNFSF10, CD72, RPS6KB1, G6PC3, ID2, PREX1, DVL1, WNT2B, OSMR, TNFSF13B, ITCH, TBXAS1, PPP2R2A, ID1, ARRB2, MRPL4, ATP2A2, IQSEC1, INPP4B, SPRED2, PIK3CA, ACACB, NLGN4Y, SEC62, ATP1A1, PPIL2, SPRED1, TNFRSF14, TLR3, TSC2, EPN1, ITGAV, ASAP3, AP2B1, EPN2, MRPL35, STAT2, CSF2, YWHAE, AXIN1, MED24, RPLP2, SEC11C, SYNJ1, SH3BP2, POLR3B, PTPN6, PRKACB, SELL, MAP3K5, UBR5, HLA-DQB1, DGKI, IMMP2L, PLPP3, PIP5K1A, CHMP5, RPS15, AZI2, WASF1, MRPL15, ATP6V0C, CIITA, STAT1, PAK4, CISH, MED14, RPL22L1, HDAC3, TCF7L1, CCND3, MAVS, TAPBP, PTK2B, MRPL24, THRB, MICB, FOSL2, CRK, STING1, ATP6V0A2, SERPINF2, IL11, STAT3, TAB2, UBA1, POLR3D, FHL2, LEPR, MDN1, PFKFB2, MAG, FOXO1, UBE3C, ACSL1, HLA-A, STK11, TNFRSF10A, CLTA, RAF1, F3, RPS6KB2, GIT1, SPHK1, TBC1D4, MME, CTNND1, WWP1, PRKAG1, CLTC, SLC16A10, MYL7, DFFA, TNFRSF10C, BAD, SMURF2, IMP4, PARD6B, TBK1, POLR1C, RAB11B, CD244, DVL2, BBC3, PIKFYVE, RAB5A, JAG1, RHOBTB1, ADIPOR2, ADCY9, TP53, THBS3, SPCS1, GLG1, ARHGAP35, ACAP2, POLR3G, CXCL8, MED4, CREB3L2, IL24, F5, ASAP1, DVL3, WNT7B, IPPK, CAMKK1, RAP1A, PTPRM, HSPA5, UBOX5, MAP2K2, ARAP3, PIP4K2C, ARAF, MAP2K3, MRPS9, CDH3, RPL12, VASP, C3, SYNJ2, NECTIN3, TNFRSF10B, GNL3, PYCARD, ICAM1, IL22RA1, IL18, CARD8, UBE2D3, ATG16L1, CD46, IL17RB, YWHAB, NFASC, UTP4, AP2A1, RPS12, MAPK1, CPT1C, CNTN1, DET1, MSR1, OCRL, NVL, LAMB2, PIK3C2B, ATF4, UTP14A, BMP2, UBE2Q2, MMP9, IFI30, GRK6, TEC, CSF3, CXCR1, UBE2K, POLR2H, LIMK1, TOLLIP, CARD9, FN1, FAU, CYBB, SERPINE1, MARCKS, CLDN15, XRN1, NOD2, ESR1, RPP38, PLEKHO2, ISG15, IL7, RPS6KA4, IL6R, VAMP8, FYN, GNB2, MRPL27, NOS1, PPARA, GUCY1B1, ARHGEF1, STX18, POP7, SQSTM1, RET, NCOA2, PRKAR2B, ATG4A, UBE2I, TNFRSF9, MAPK10, GNG4, XRN2, LAMA5, MRPL32, PTGS2, GRK5, RPS20, OSCAR, VTCN1, RAB11FIP4, CD40, RPS21, SPRED3, CLTCL1, POP4, FZD9, CD70, NCAM1, DYNC1I1, TGFBR2, NOB1, DDX3X, VCAM1, PLCB2, KIT, IL20RA, OTUD5, RHEB, NECTIN1, CCL28, MARCO, GUCY1A2, IL15RA, IL20RB, TRIP12, PLCB4, TGFB1, IGF1R, PLCB1, FBXW11, KDR, PI4KA, NF2, TCF7L2, PROC, GNA13, PPP2CB, LAMC1, TEAD2, ITGA5, CCR7, RIOK2, TUBB2B, NLRP3, RPS8
Column: 41598_2017_19010_MOESM13_ESM.xlsx-GENES-EVADING_IMMUNE_DESTRUCTION; 41598_2017_19010_MOESM12_ESM.xlsx-GENES-EVADING_IMMUNE_DESTRUCTION
Caption: was applied to all 3717 DEGs found in our analyses of q-values (Supplementary Table **6D**)  Supplementary table 6D

Genes (537): TCF3, CD44, FZD10, TPR, ITGA2, PXN, DLG1, HOXA11, CBLC, CCNG1, HDAC5, BIRC5, ZBTB16, PKM, LYN, CASP9, ATF2, EGLN2, DNMT1, TCF7, RUNX2, ZEB1, NOTCH1, CREB3L2, DUSP6, PAK4, CCND1, MRPS18B, RANBP1, THBS1, NAT1, KITLG, WNT10B, RASSF1, E2F3, DDX3X, JAK3, MAPK7, BMPR2, PDGFA, TP53, LYL1, CASP3, FUS, EGFR, WNT3, ITGA6, CXCL8, CTTN, SHC3, STK36, COL4A6, BRCA2, XIAP, LAMB1, RALA, CREB1, RASA2, RAC1, ARHGEF12, WNT11, CDC20, FZD2, ALDH3A1, KDM6A, BCL6, EIF4EBP1, EYA1, MITF, ZBTB17, CALML3, SLC2A1, TNXB, HDAC8, CAMK2B, HDAC3, EZR, ITGA2B, PLAUR, HDAC1, SMAD2, BMF, PLAT, RRAS, TNF, ETV4, PRKCE, FGF11, HDAC7, CCNA1, LAMB3, BAK1, RECK, CD14, MAPKAPK2, PRKACA, HLA-A, AXIN2, YWHAG, SOCS1, TFG, ETS1, TAF15, DDB1, BRCA1, ROCK1, H2BC21, MAPK12, GSTA4, MGST3, HNRNPK, JAK1, DAPK1, PPP1CC, SERPINB5, PIK3R3, CTBP2, TGFB1, TRAF1, BCL2L1, CSF1R, IL2RB, RBX1, GTF2H3, EML4, DOT1L, FGF5, RUNX1, DVL3, NSD2, LAMA3, EGR3, CCND2, FGFR1, STAT5B, PIK3CB, ITGA3, CDK6, NR4A3, MARCKS, BMP2, RELA, SSX1, COL21A1, NFKBIZ, NFKB2, ITPR2, WNT9A, HPSE, DNAJA3, ACTN4, PAX8, KYAT3, PPP1CA, TWIST1, RDX, ROCK2, ST14, MDM2, PMAIP1, PDGFD, SIRT1, MRAS, GLS, SP1, IQGAP1, CRKL, MEF2C, CREB3L1, ALDH3B2, VAV2, MCL1, IGF2, HLA-E, BIRC2, FN1, CUL2, WNT7B, FAS, ZEB2, RAC3, EPHX1, MEN1, HOXA10, RALB, HLA-B, MSH6, IGFBP3, FLNB, APPL1, VEGFB, CDC42, RASSF5, FLT3LG, ILK, FOXO1, NCOA4, WNT7A, WNT6, CKS2, CD40, MLH1, TIAM1, CRK, LUM, HDAC6, IKBKG, AKT2, ITPR1, EZH2, RALBP1, HDAC10, SHC1, GLI2, TWIST2, TYMP, HSP90AB1, FZD7, RET, STK4, GSTM2, SPINT1, CDKN2C, PAK1, CTBP1, PAK3, CDC25A, LAMC2, DAPK3, NRAS, FOXO3, MAP2K2, HHIP, GSTM4, CAMK2G, LAMA1, APAF1, EIF2AK2, YWHAB, KAT2B, CREB5, SIN3A, RAC2, SKP2, CEBPA, AKT3, HHEX, JUP, RARB, PIK3CD, PPARG, PDGFC, RPS6, CSF2, MET, FZD9, CCNE1, MLLT1, IL6ST, MSN, CCR7, MMP16, UGT1A6, WNT3A, STAT5A, ETV5, UBE2I, MLLT3, VDAC3, TBP, PTPN11, PRKX, MAPK1, DVL2, H2BC12, RAP1A, ACTB, SUPT3H, CDH1, ELK1, ALDH1A3, RPS6KB1, APC2, VEGFA, ATP6V0D2, WNT5B, FLNA, IKBKB, ARHGEF6, TRAF6, PIK3CA, PPP1R12C, MYC, CASP8, LAMA5, MMP1, BAD, SRF, PRKACB, MEIS1, LEF1, MAPK14, FZD1, DNMT3A, MAD1L1, GTF2H2C, FSCN1, PDCD4, TRADD, PTEN, STAT3, LDB1, HSP90B1, YWHAQ, ITGB7, HLA-G, ITGAV, FZD4, CYP1B1, RXRA, NCOR1, IL1R2, CDK14, CBLB, FGF19, CTNNB1, GSN, NUDT16L1, PPP1CB, ETV7, FZD8, ERG, KIF23, GPC1, ID2, TP63, PPARD, SDC2, TBPL1, MAF, MSH2, PTGS2, HDAC2, FLNC, SS18, GTF2H2, IRF3, EWSR1, BCR, PLCG2, COL4A1, FGFR3, ITGA5, ESR1, NOTCH3, PIM2, MAP2K1, GLI1, LAMA2, TLR4, RBL1, BAX, HOXD10, BRAF, TRAF2, VIM, KIT, RXRB, CYP24A1, RPS6KB2, AR, SMO, PTPN6, MMP9, NKX3-1, ADH5, TCF7L2, DCN, CDKN1A, KYAT1, PML, ARNT2, GTF2H1, PAK2, FGF13, DDX5, PTK2, IRF7, ATF4, VAC14, LMO2, PRKCA, EPAS1, SDC4, HSD11B1, PDGFRB, PPP1R12A, ETV6, COL4A4, CDKN1B, AXIN1, GLI3, BCL2L11, CBL, LAMC1, C3, YWHAE, STMN1, IGF1R, PBX1, E2F1, MECOM, JUN, BMP2K, ATF1, CDK4, RARA, ARAF, FGFR2, HBEGF, TGFA, CCNA2, FZD5, SUFU, E2F2, ASPSCR1, SP100, CDC25C, NUPR1, ATP6V0D1, CCND3, MAPK3, MAPK13, FH, ITGB1, ABL1, BMI1, TLR2, DDIT4, PLCE1, STAT1, HLA-C, YWHAH, BIRC3, ATM, SLC45A3, HMGA2, CHEK1, KAT2A, TIMP3, MGST2, MMP2, GSTO2, FGF2, PLCG1, RPTOR, BCL2, PIAS2, TFE3, HDAC4, GSTM3, CCNE2, MSH3, PAK6, EGR2, SOX4, CD63, ZFPM2, RHOA, ANK1, GOLPH3, PDGFRA, TGFBR2, GAB2, ETV1, TGFB2, TRAF4, LAMA4, MAPK10, DVL1, GTF2H4, HMOX1, LAMB2, GSTK1, JMJD1C, WNT4, SPRY2, PTCH1, TCF7L1, CAV2, PDGFB, PIM1, EIF4B, SDC1, TFAP4, NGFR, GSTO1, HRAS, ARHGEF1, POLB, CYP1A1, EGLN1, TMPRSS2, BID, CAV1, RAPGEF1, WNT5A, CAMK2D, IRS1, RAF1, SND1, ABCB1, TPM3, GTF2A2, FLI1, H2BC5, CDCA5, PLAU, ELOB, SMAD1, KDR, WNT2B, MAPK11, CD86, ACTG1, VEGFC, IL6, RAP1B, DAPK2, FRS2, GSTP1, FZD6, WNT16, ARNT, CTNNA1, TNC, RB1
Column: 41598_2017_19010_MOESM13_ESM.xlsx-GENES-OTHER_CANCER_TYPES; 41598_2017_19010_MOESM12_ESM.xlsx-GENES-OTHER_CANCER_TYPES
Caption: was applied to all 3717 DEGs found in our analyses of q-values (Supplementary Table **6D**)  Supplementary table 6D

Paper: PMC5792437 (part 11 of 66)
